Paper: PMC10958141
Source: Rummagene, which extracts columns of genes from supplementary tables. Genes are given as human symbols even where the study used another organism, and not in the table's order.

Column: bsr-44-bsr20232063.nxml-Table_1-Gene
Genes (25): APC CDH1 CDKN2A CDKN2B DAPK1 DRD4 EFNB2 FOXE3 GSTP1 IGF2 INSYN2A MGMT MLH1 NKX6-2 PRDM2 RARB RASSF1 RASSF5 RUNX3 SFRP1 SFRP5 SOCS1 TBX15 TP73 WIF1

Column: bsr-44-bsr20232063.nxml-Table_4-Gene
Genes (16): CDKN2A CDKN2B DAPK1 DRD4 GSTP1 MGMT MLH1 NKX6-2 PRDM2 RARB RASSF1 RASSF5 RUNX3 SFRP1 TBX15 TP73

Column: bsr-44-bsr20232063.nxml-Table_5-Gene
Genes (14): DAPK1 DRD4 GSTP1 MGMT MLH1 NKX6-2 PRDM2 RARB RASSF1 RASSF5 RUNX3 SFRP1 TBX15 TP73
